Paper: PMC7745987
Gene lists read by software from the paper's tables and supplementary files (Rummagene). Names were converted to human gene symbols, whatever the organism studied; row order is not kept.

Column: pone.0243857.s009.xlsx-NAc-GeneName
Caption: identified 1,801 significant mRNA/miRNA interactions (FDR ≤0.10) spanning 318 genes and 68 miRNA loci (**S7 Table**)  Top mRNA/miRNA correlations (NAc = top 2000; PFC = Top 500).(XLSX)  Click here for additional data file
Genes (303): AASS ACKR3 ACTN2 ACTR3B ADAM23 ADCY2 ADCY3 ADISSP AFF1 AGT AHNAK2 AIF1 AK1 AKAP11 ALG9 AMPD2 ANGPT1 ANGPTL4 ANXA1 ANXA2 AOAH AP1S1 APLNR ARL2 ARL4C ARPC2 ARPP19 ARPP21 ASAP2 ATP5MC1 ATP8A1 B3GNT2 BATF3 BCL11B BLCAP C1QA C4B_2 CA12 CACNA1G CACNA2D3 CAMKV CASP1 CCDC81 CCDC88C CCR1 CD14 CD300A CD44 CDC123 CDC40 CDH12 CDK17 CDK5 CEBPD CELF1 CERK CETN3 CFAP44 CHD5 CHMP2A CHP1 CKAP4 CLIC1 COCH COTL1 CP CRIP1 CRYBG3 CRYM CTSS CUTA CUTC CUX2 DAAM1 DAPK1 DBI DDX54 DENND1B DESI2 DKK3 DLG5 DNAAF1 DNAI2 DNAI7 DNALI1 DPY19L1 DPYSL3 DRC9 DRD1 DROSHA DUSP14 DYNLT1 EEIG1 EFR3A EGR3 ELAPOR1 ELAVL4 EML1 EMP1 ENAH ENSA ERLIN1 ESYT1 EXOSC5 F12 FAM107A FCGR3A FIG4 FKBP1A FKBP1B FPR1 FRRS1L FRY FSTL1 FYB1 FZD6 GABRA4 GAD2 GALNT3 GAS7 GBP2 GFAP GNAL GNAS GNPDA1 GOLPH3 GPR6 GUCA1A HABP4 HAX1 HEXB HEY1 HLA-DPA1 HLA-DRB1 HS3ST1 HSPB8 ICA1 ID3 IFITM2 IGFBP3 IGFBP7 IL1R1 IMPG1 INPP4A INTS7 ITGA6 ITGB4 ITPKB ITPR1 KANK1 KCNA4 KCNJ6 KL KLHL2 LAMP5 LANCL1 LCP2 LDAF1 LGALS1 LGI1 LHFPL6 LMO7 LPP LRBA LYN MAK MAN1A1 MAPK1 MATN2 MBNL2 MDFIC MIA3 MMD MNS1 MRPS30 MTHFD1 MYL6B NALF1 NDUFA8 NDUFB2 NDUFS3 NECAB2 NETO2 NHLH2 NPTN NPY5R NRG1 NSG2 NTS NUP160 OBSL1 OSBPL8 P2RX5 P4HA2 PACSIN2 PALLD PCDH8 PCSK5 PDE10A PDGFRL PDLIM4 PDYN PELI1 PENK PHLDA2 PLCB4 PLCE1 PLOD2 PLPPR1 PPP1R7 PPP3CA PRKCH PRMT8 PTBP1 PTGIS PTPRC PTTG1IP RAB11FIP2 RAB13 RAB31 RAB40B RACGAP1 RARB RARRES2 RASGRP1 RCN1 RGS7 RHOC RNASE4 RNF103-CHMP3 RNF34 RPF1 RPS27L S100A11 SAG SAXO6 SCAF11 SDC4 SDCBP SEC11A SEMA3A SERPING1 SEZ6L SF3B1 SHC1 SIK3 SIPA1L1 SLC14A1 SLC16A1 SLC17A6 SLCO4A1 SLK SMIM7 SNF8 SNRPD2 SORCS3 SP100 SPAG1 SPAG6 SPAG8 SRM SS18L2 SSR2 SSX2IP STYK1 TAGLN2 TBC1D31 TGIF1 TGM2 TLE4 TMCC1 TMEM131 TMEM158 TMEM45A TNC TNFRSF10B TNFRSF11B TNFRSF1B TOB1 TOGARAM1 TOMM34 TOMM70 TPD52L1 TPGS2 TRIM36 TRIM39-RPP21 TUBB6 TXNIP UBR7 UNC119B USP48 UTP25 VAMP1 VAMP5 VAMP8 VCAN VRK1 WNT2B WWTR1 YBX3 YME1L1 YPEL1 ZFP36L1

Column: pone.0243857.s009.xlsx-PFC-GeneName
Genes (83): ACSL5 ACTL6B ADRA2A ALDH1L1 ALOX5AP ANXA2 ATP8A2 C1R CACNB1 CDH12 CDKN1A CIB1 CLIC1 COL4A1 CXCL1 CXCL2 CYBA CYRIA DEPP1 DTNA EFNB3 EMP1 EPHA5 FCER1G FCGR3A FKBP5 GAD2 GBP2 HLA-C HLA-E HMGB2 HSPB1 HTR2A ICA1 ICAM2 IFI30 IFITM2 IL33R IL4R KCNF1 KCNK3 LIMS4 LRRC47 MAFF MT1E MT1G MT1H MT1HL1 MT1X MT2A MTOR MYD88 MYL12A MYOF PDLIM1 PECAM1 PLSCR1 PNOC PNP PRSS16 PYGL RBPMS RFTN1 SEMA4F SERPINB1 SERPINH1 SEZ6L SNAP23 SOAT1 SP110 SPOCK2 SQOR STOM TAGLN2 TFPI TM4SF1 TMEM121 TMEM176B TNFRSF10B TRAF3IP2 TUBB6 VPS33B YBX3

Column: pone.0243857.s009.xlsx-PFC-Unique_Genes
Genes (6): ACTL6B GAD2 HTR2A ICA1 PRSS16 SEZ6L

Column: pone.0243857.s010.xlsx-NAc_eQTL-GeneName
Caption: two brain regions (Fig 5). For the full list of cis-eQTL, please refer to **S8 Table**  cis-eQTL analysis results.(XLSX)  Click here for additional data file
Genes (197): AASS ACSL5 ACTN2 ACTR3B ADCY2 ADCY3 ADGRG1 ADISSP AGT AIF1 AKAP11 ALOX5 AMPD2 ANGPT1 ANXA1 ANXA2 ANXA5 AP1S1 ARPC2 ARPP19 ASAP2 ATP6V0E1 ATP8A1 BATF3 BCL2A1 C1QA C1QB C4B_2 CACNA1G CCDC81 CD300A CD44 CD93 CDC40 CDK17 CDK5 CETN3 CHD5 CNN3 CTSS CUTA CUTC DAAM1 DAPK1 DBI DKK3 DLG5 DNAAF1 DNAI2 DNAI7 DNALI1 DPYSL3 DROSHA DUSP14 EEIG1 ELAPOR1 EMP1 ESYT1 EXOSC5 F12 FCGR2A FCGR3A FKBP1A FKBP1B FPR1 FRRS1L FRY FYB1 FZD6 GAD2 GALNT3 GBP2 GNAL GNAS GNPDA1 GOLPH3 HEXB HEY1 HLA-DPA1 HLA-DRB1 HS3ST1 ICA1 IFI16 IFITM2 IFITM3 IGFBP3 IL6R INPP4A INTS7 ITGB4 KANK1 KCNA4 KLHL2 LAMP5 LCP2 LIMS4 LMO7 LRBA LRP10 LYN MAN1A1 MAPK1 MATN2 MCL1 MIA3 MMD MRPS30 MSR1 MVP MYL12A NALF1 NAMPT NDUFA8 NDUFB2 NHLH2 NPTN NRG1 NSG2 NUP160 OBSL1 OSBPL8 P2RX5 P4HA2 PACSIN2 PALLD PCDH8 PCSK5 PDGFRL PECAM1 PENK PHLDA2 PLCB4 PLPPR1 PPP3CA PRMT8 PTBP1 PTPRC RAB11FIP2 RAB31 RACGAP1 RARRES2 RASGRP1 RGS7 RHOC RNASE4 RNASET2 RNF34 RPF1 RPS27L SAG SAXO6 SCAF11 SDC4 SEMA3A SERPINB1 SEZ6L SHC1 SLC16A1 SLC17A6 SLC26A2 SLK SMIM7 SNRPD2 SORCS3 SP100 SPAG1 SPAG6 SPAG8 SPTSSA SSX2IP STAT3 STYK1 TAGLN2 TBC1D31 TGIF1 TMBIM6 TMX1 TNFRSF10B TNFRSF11B TNFRSF1A TNFRSF1B TOB1 TPD52L1 TPGS2 TRAM1 TRIM36 TUBB6 UBR7 UNC119B USP48 VAMP5 VCAN VRK1 YAP1 YBX3 YME1L1 ZFP36L1

Column: pone.0243857.s010.xlsx-PFC_eQTL-GeneName
Caption: two brain regions (Fig 5). For the full list of cis-eQTL, please refer to **S8 Table**  cis-eQTL analysis results.(XLSX)  Click here for additional data file
Genes (43): ACSL5 ACTL6B ANXA2 C1R CACNB1 CDKN1A CIB1 CLIC1 CXCL1 CXCL2 CYRIA DEPP1 DTNA EFNB3 EMP1 FCER1G FCGR3A FKBP5 GAD2 HSPB1 HTR2A ICA1 IFI30 IL33R IL4R KCNF1 LRRC47 MAFF MYL12A PDLIM1 PECAM1 PNP PYGL RAMP1 SERPINB1 SERPINH1 SEZ6L SOAT1 TGM2 TMEM176B TNFRSF10B TUBB6 VPS33B
